Gene lists read by software from the paper's tables and supplementary files (Rummagene). Names were converted to human gene symbols, whatever the organism studied; row order is not kept.

Genes (11): SLCO1B3 SLCO1C1 SLCO4C1 SLCO1B1 SLC16A10 SLCO4A1 SLC10A1 SLC16A2 LAT2 SLCO1A2 SLCO2B1
Column: 13044_2015_Article_13.nxml--Unnamed_0
Caption: are ligand activated transcription factors directly controlling gene expression in neurons and glial cells [**1**]  Types of thyroid hormones transporters and their iodothyronine derivates [16]MCT8MCT10OATP1A1OATP1A2OATP1A3OATP1A4OATP1A5OATP1B1OATP1B2OATP1B3OATP1C1OATP2B1OATP3A1 (V1/V2)OATP4A1OATP4C1OATP6B1OATP6C1LAT1LAT2NTCP

Paper: PMC4397876
